Gene lists read by software from the paper's tables and supplementary files (Rummagene). Names were converted to human gene symbols, whatever the organism studied; row order is not kept.

Genes (85): NBPF10, CD180, CIMAP1B, SUCLA2, HSPD1, CUL5, SRSF11, ARL6IP5, ANXA6, HMGB1, NOP58, HSPA1B, RAP2B, TMOD3, FTH1, AQP9, LUC7L3, NT5DC4, BZW1, SRRM1, LAPTM4A, SS18L2, THUMPD1, PRKRA, STK4, PTGES3, ALDH18A1, FAM221A, ACAP2, ACTR3, RAD21, ARF4, CD164, HNRNPA2B1, IFITM2, CAPZA2, VPS4B, NUCKS1, ARHGAP30, NAP1L1, SOD1, TLR10, XRN2, MAT2A, TMEM219, ERH, TSPAN9, CAPZA1, DCPH1, KMT2E, SYNCRIP, SWAP70, PAK2, LBH, EEF1D, MTAP, OSGEP, ANKRD42, RBBP7, NELFE, XRCC5, IFITM1, POLD4, UVRAG, UBA5, ROCK1, PNN, VCP, SLC38A1, PRRC2C, ACAP1, HSP90AA1, PGM2, YBEY, RSRP1, G0S2, HSPA9, KDM5A, TMEM192, CYP4F22, GGACT, MCTP2, PPP2CA, SNAP23, CALM2
Column: 41514_2024_185_MOESM14_ESM.xlsx-Mono_non-classical-name

Genes (37): ESF1, ALG13, NUBP2, SREK1, SRSF11, RPL6, ZNF879, RBM39, WSB1, FAM133B, NACA, RPS7, RBM25, SEC31A, ACTR3, RPL23A, LUC7L3, RPL7A, RPS3, RPL29, TAF15, RPL5, PRPF3, RPL19, USP48, ITM2B, HSP90AA1, USP21, LSM14A, HNRNPU, LARP1, ZNF24, MEF2A, RPL14, KIR2DL4, PTMA, COX4I1
Column: 41514_2024_185_MOESM14_ESM.xlsx-NK_CD56-high-name

Genes (198): ZFC3H1, LUC7L3, YTHDC1, U2AF2, PRMT2, CREM, UTP23, OTUD7A, PTPN6, ABCE1, RPL14, BAZ2B, EIF4G1, MAT2A, KIF9, BMS1, TCOF1, HIGD2A, TAF4B, BAZ1B, VPS35, PLCG1, STK26, PSMG2, FUS, WDR75, HSD17B12, GAPVD1, KDM1B, HNRNPR, H2AC17, NDUFS5, HSPD1, CYP2F1, TAF7, CREB1, PDXP, RRP1B, SEMA3C, ZRANB2, ZNF318, DHX29, ARF4, RABGAP1, PPP2CA, NBPF20, AZU1, KLHDC3, PPP1R2, SON, NSA2, KRI1, CYP2S1, RPL29, LTN1, HSP90AA1, DRC8, TERF2IP, JAK1, RPS3, OFD1, RPL7A, NACA, SFXN4, ZSCAN18, NDE1, NUCKS1, RBM38, CDC40, UBQLN2, TMEM87A, EEF1D, DGKD, RSRP1, RAI14, VASP, SPECC1, KATNBL1, SWAP70, ZMAT1, HSPA1A, SACS, UCP2, USP10, LOXL3, TRIM11, KLF6, SH2D2A, LRCH1, HSP90AB1, SUDS3, PLXDC1, NBAS, SHPRH, TNFRSF10A, XRN2, HDAC1, RBM39, MVD, BYSL, CD3G, VPS37B, MTR, RPL19, RPL5, CASP4, SYT5, CFAP96, DIP2A, FTH1, DCAF8, ARFIP1, JUN, ZCWPW2, DNAI7, CANX, TMEM123, BTLA, CAMK4, RAB3GAP1, DNMT3A, DNAJA2, EHMT2, PMS1, DGUOK, TTC14, PPM1L, GNG7, PTK2B, SAR1B, ISG20, SYPL1, HSPA9, PCMTD1, IL7R, CDKN2C, PDCD5, GLOD4, GUK1, KDSR, HNRNPU, SRSF11, TPD52L1, ATXN7L3B, SYNCRIP, PMAIP1, NBPF10, SLC16A1, IL17RA, SH3BGRL3, WDR36, RPL17, KDM5A, SF3B1, PRKCI, HCFC1R1, SSB, METTL15, BPGM, H4C5, RPL6, PRPF38B, IFT70A, HDDC2, PUM1, CEACAM21, PCF11, H2AC20, FOXN2, ACTR3, CNN2, PSMC1, SLC16A7, GOSR1, IPCEF1, CHD2, GRIK4, GLT1D1, VCP, PTRHD1, ITM2B, PRRC2C, UPF2, CLEC2D, CD3D, TAF3, AKAP9, HNRNPA2B1, RNPC3, SOAT1, ACAP2, TAF15, MRPL10, RNPEPL1, RNMT, ZNF738, VPS26A, TCTN3
Column: 41514_2024_185_MOESM14_ESM.xlsx-NK_CD56-low-name

Genes (198): DDX17, NBPF10, ANKRD36C, NSA2, CD46, ANKAR, SLC4A7, UBXN4, PDCD10, RBM39, LBR, PCDHGB6, FRMD4B, SYNRG, VWA8, BBX, SOAT1, SFXN1, DIDO1, IGFLR1, CDK8, ANKHD1, ABCE1, RPL6, TLR8, TNFRSF10A, STAT3, TBXAS1, EPHA4, LUC7L3, SHPRH, YTHDC1, GUK1, KRAS, TRNT1, KDM2A, SLA2, ARFIP1, HELB, SLFN5, ATXN7L3B, IFT70A, ZBED5, TGS1, TAF1B, RAB15, SON, ZMAT1, SMARCA4, ESD, MTA2, AHCYL2, KIF3A, OFD1, APOBEC3D, ISG20, GTF3A, MTPN, SF3B1, LDOC1, TMEM219, PMAIP1, SRSF11, SH2D2A, LARS1, FNBP4, TAF3, ABHD3, EEF1D, CNOT4, UBE2V1, TTF2, CWC25, PDXP, SCNM1, CD3G, COLQ, NINJ1, RAMP1, HACD1, BPGM, XRN2, RRP1B, SLC33A1, NACA, SH3BP5, BAG5, RNPC3, PPM1L, HSP90AA1, SYT5, CASP8AP2, FTH1, ATIC, IL5RA, PCF11, DIP2A, SPN, ZNF397, RBM43, GNAI3, RPL19, ZFC3H1, CEP164, NOC3L, KIF9, HIGD2A, TAF1D, PRPF40B, NUCKS1, SH3TC1, PRMT2, TTC14, ACTR3, BAZ2B, MTR, CBR4, HDAC2, H2BC3, CHD2, CLIC4, SCFD1, DGCR8, ARPC5, SLC1A4, WBP1, CDC40, RAB34, CASP4, RSRC1, CAMK2N1, RBM38, PRIM2, HNRNPA2B1, ATAD1, NKTR, FOXRED1, SLC35E3, HAVCR2, NUP37, PUS7L, KDM5A, VPS36, CREM, USP48, KXD1, EPAS1, ADD3, H2BC15, FUS, RBM14, HEATR6, ZRANB2, DYNLL1, RBPJ, DAPK1, HDAC1, NTN4, AP3M2, HDDC2, VCP, KRI1, ESM1, RSRP1, FAM114A2, ARF4, ANKH, SYPL1, UTP23, IPCEF1, FUBP1, SESTD1, TERF2IP, PPP1R2, C16orf54, KIR2DL1, TPD52L1, GLUD1, CCDC88A, AARD, ACAP2, PRKCI, ZNF460, UCP2, LTN1, THOC2, SYNCRIP, PAK1, CHURC1, TSPAN14, CAPZA1, CUL5, CD55, ARL6IP1, NDUFB8, CARF, PCSK5, HSP90AB1
Column: 41514_2024_185_MOESM14_ESM.xlsx-NKT-name

Genes (29): VPS25, RAN, PTMA, UCHL5, HSP90B1, CHMP2A, SPCS1, CALM2, H2AZ1, KLHL14, HMGB1, SSR4, EDF1, SRP14, TUBA1B, MYL6, HMGB2, PDCD4, TUBB, TAF1D, NUDT21, NDUFA13, HMGN2, CSNK1A1, H2AX, H3-3A, PFN1, STMN1, MRPL46
Column: 41514_2024_185_MOESM14_ESM.xlsx-PC-name

Genes (7): TRAF3IP3, TIAL1, RPL18, KLF6, BLOC1S1, HMGXB3, RPL11
Column: 41514_2024_185_MOESM14_ESM.xlsx-pDC-name

Genes (107): SNRNP200, WIZ, CANX, RBM39, PRMT2, ZRANB2, TNFRSF10A, PPP3CA, AHCTF1, SRSF1, SART3, KBTBD11, DR1, SRSF11, OFD1, RPL14, INO80D, ARMCX3, BICD1, PDCD5, GAPVD1, KPNA3, ZNF592, UBASH3B, DIP2A, FUS, CHD2, EIF3H, RPL5, VCP, NFAT5, RAB14, MIDN, ZNF419, ACTR3, RPL7A, SON, TAX1BP1, DDX21, REL, TAF15, MTR, RSRP1, DDX24, PUSL1, PRPF38B, HERPUD1, JUN, SH2D2A, LUC7L2, NHLRC2, OGFOD1, MTPN, NSA2, KLF6, ITCH, STK4, KRIT1, HNRNPU, GPD2, TRMT10B, RPL6, BRWD1, TTC14, SPG7, NUP155, GMCL1, RBPJ, TNRC6B, RMDN1, PTPN1, TRAPPC6B, DDX18, ITPR2, FTH1, SP1, NKTR, PCF11, RPLP0, YTHDC1, RPL17, BZW1, TAF1D, LUC7L3, NACA, TMEM168, MIER1, NSD1, CREM, RNMT, IFNAR2, NUCKS1, RPL11, PRRC2C, RPL15, RABGAP1, DBI, HCFC1R1, DDX17, LARS1, CLCC1, DYNC1H1, PUM3, CYB5B, COQ7, HNRNPA2B1, DCLRE1C
Column: 41514_2024_185_MOESM14_ESM.xlsx-Tgd-name

Genes (97): YME1L1, KCNQ5, GTF3C6, SH3BGRL3, RPL23, ATM, MTPN, CD70, TCTN3, RPL7, IL6ST, TXN, DDX21, LIME1, BRK1, FUS, SEC11C, TMEM71, FNBP4, RWDD1, SCML1, C19orf53, SEC63, SRSF11, THUMPD1, NDUFA11, LGALS3, PSMB8, STK26, ZNF441, PDZD11, BBLN, RNF7, HIGD2A, DSTYK, SATB1, TBCB, HNRNPA2B1, SWAP70, NOL11, APP, FAM217B, TGS1, GAPDH, PDK3, WDR83OS, TGFBR2, MTR, MLLT3, IPCEF1, RHOG, MYL6, TAF15, NOG, TAF1D, NINJ2, RPS20, SEC31A, RASA2, KLHL21, TSLIG1, CDC7, PFN1, FLOT1, FLT3LG, FDXR, RNASEK, SKA2, APPBP2, UBQLN2, ITM2B, NR3C1, PLAC8, TRAF7, VIM, PSMA2, JUN, HLA-DPA1, CD74, STX16, HINT2, ZDHHC16, CASP1, CCDC107, SERINC1, AFF3, METTL5, NUCKS1, RBM14, ACTR6, LUC7L3, GUK1, PSME1, FTH1, COX8A, HSP90B1, CHCHD5
Column: 41514_2024_185_MOESM14_ESM.xlsx-Treg-name

Genes (91): ILK, ICA1L, ANAPC4, PIGB, DDX17, LRRC75A, UHRF2, RALGDS, STX2, ATAD5, ERICH1, MBTPS1, RPS20, PFKL, EIF2S3, FAM161B, TLN1, ZAP70, ZNF17, PRIM2, CHD3, KATNAL1, ATG5, EPS8, BRD9, ABCA10, NUGGC, RRBP1, YIPF6, SLFN12L, RPS4X, FAM111A, UBR2, PLB1, C5orf24, ZNF616, DBNDD2, COPA, PPP3CA, MT-CO2, CAST, MEGF9, SLC25A29, AATF, ERAP1, FLNA, APMAP, LETM2, RPS9, SLC2A3, H2BC15, MTCH1, ZNF621, RIPK3, FBXW11, CASP8, RPS10, FAM228B, CCNI, MYO1F, ACTN4, GPS2, NIPA1, RABL6, MYO1G, HGS, MNAT1, EXOSC10, OGFRL1, RBM5, ATG9A, EMB, PUS10, ARSD, SNRNP200, C1orf74, RPS3A, GSTCD, CREBZF, RHBDF2, MON1B, KAT2B, WDR41, DNAAF9, RNF213, ALKBH4, ACAP1, MT-ND4L, RPS11, HSPBP1, APOL2
Column: 41514_2024_185_MOESM15_ESM.xlsx-CD4_Tcm-name

Genes (8): OTULIN, SLC25A29, CHD3, MEGF9, PPP1R14B, RRBP1, ARGLU1, MT-ND4L
Column: 41514_2024_185_MOESM15_ESM.xlsx-CD4_Tem-name

Genes (2462): KPNA4, HDAC9, ITGAL, PPP1R12A, CASP8, TTC14, KLF8, TCERG1L, CNN3, TMEM156, RAB29, TUBGCP3, PLD1, RPL8, PHRF1, FLNA, PCYT1A, PANX1, ZNF700, TRPM7, SYTL2, PLCB2, HELZ2, SLC1A5, HEATR9, SERINC1, LYST, LUC7L, PIK3R5, LACC1, PTGER4, KLHDC4, SLC9A8, SERP1, TLN1, FAS, NFAT5, TMEM39A, ZFYVE19, PLXND1, PRPF38B, ADHFE1, ARHGAP31, TSPAN2, ANKRD13A, SLC6A6, TIMD4, TYROBP, PRKAR2A, CCNB3, AFF2, CANX, SERPINB6, GZMA, PPP2R2B, SLK, PRR14L, SLC38A10, RAB4B, CPPED1, TMEM94, C12orf57, GFI1, CHD9, COPA, PSTPIP2, RPL21, ZNF28, RPS28, SLFN11, VRK2, BANP, CTDP1, ZBED6, MYO1C, HECTD1, GTF2E2, PIF1, MLC1, ZNF221, POMZP3, CA5B, TBPL1, RAB8B, RPL17, PPIP5K2, XPO1, CASP7, KLRC3, TTC16, RBM10, CPNE5, SLC25A13, AP5Z1, SUDS3, CCSAP, WSB2, GOLGA1, GNS, PTGDS, CYBA, RPS6KA4, PSME4, ZDHHC11B, ACSL5, NPTN, INPP4A, SGCD, PAM, KLRC2, FANCL, ADCY3, GRAMD4, EHD1, SLC4A7, APLP2, RAD54B, UBE2K, ANKRD36, HLF, VPS45, NCKAP1L, AMMECR1, SGPL1, RNF121, ZFR, SUN2, EPDR1, NOG, EWSR1, GPR137B, MINK1, PLCXD2, KPNB1, LONRF3, PHTF2, HAUS3, PPP6R2, ZNF75D, PTPN12, GRB10, DENND1C, TBC1D19, HMGXB3, TAP2, GPD2, BTN3A1, S100A11, NCK1, SFPQ, PREX1, ADAM8, TAP1, TM7SF3, ITPRIPL2, MAP3K5, ROCK2, IL10RA, BCL9, KCMF1, PARP12, DTD1, VPS13D, OCIAD2, CDC42BPB, TSC22D4, ERCC3, LMAN2, FNBP4, MAPKAPK2, RGCC, APBB1, MDM2, RTP5, KLC1, ABHD3, CKLF, OTUD7B, LAMA2, TBC1D2B, RIC8B, ABR, HAGHL, COPB2, HFE, METTL14, RPL38, MSC, SLC25A32, RPL13, PIP4K2C, SUPV3L1, DOCK5, SHARPIN, TRIM65, EML2, QKI, SDC4, CYB5B, PIK3AP1, CLIC3, RCAN2, RPSA, ALCAM, PRSS53, USP4, MYO1G, CFAP54, DGKQ, AKAP13, NTN4, CDK17, PDIA6, CMTR1, SLC2A6, NPIPB5, TGFBR3L, CHST15, MTERF1, MARK4, ARPC1A, CD99, VPS54, AP3M2, PRELID2, LIMS1, FADS3, MLEC, TMEM102, SEC23IP, N4BP1, SAMSN1, ATAD2, DNAJC5, SETX, SUGP2, USO1, STX8, MT-ND4L, RC3H2, EEF1B2, CEP128, SEL1L3, DDX59, TNFRSF1A, FOSL2, OASL, C19orf84, SSH1, IDH1, ERICH1, MAF, STYK1, U2SURP, UST, PCDHGA6, CDRT4, ERO1B, TRIM14, CORO6, H2BC15, UBA1, PIK3R3, CD244, CSNK1G3, NPEPPS, GALNT4, CDS2, DRC10, SIDT1, KIF5B, STX11, CTLA4, SLAMF6, MRPL10, RPS6KA1, RPS20, MED17, ELMOD3, ARHGAP4, NUCB2, ZNF831, MACF1, SYT11, MED23, DLGAP4, AKAP8, KCND3, ZNF567, UBA3, UQCRH, AGAP3, ARFGAP1, CARD11, ATP10D, COX6C, PDE4A, PDPK1, ZEB2, TCEAL2, TPM3, NEDD9, EEF1A1, CDKN2B, TRIM56, TRAFD1, DDT, SLC22A15, NEK6, CORO7, FBXO7, VTI1A, MED15, UBA7, PLCB4, CCSER1, IQGAP2, SETBP1, MCM9, MTMR3, FAM50A, B4GALT5, CAPN2, SYTL3, ELOVL6, DLG3, VPS26A, PFKP, PPP1R37, CDK5RAP3, PHLPP1, PARM1, IL15RA, EEF2, DIS3L, TMEM184B, PSMD4, ZNF532, EIF3A, REEP5, DNAAF9, ZBTB47, PSMB10, TUBB4B, TMEM115, NCBP3, GATA3, ANAPC4, DOCK11, ZP3, RGL2, EIF1AX, SRSF11, RABL6, GPATCH2L, DHX34, DIAPH1, GLB1, FLII, HLA-DRB5, FLT1, TMC6, FCGRT, CAMK2N1, TIPARP, PMEL, CARD16, RNF214, RAPGEF2, SPECC1L, KIF19, CLDND1, CDC37, BCL6, SHMT2, ATR, AGK, HHEX, GPX4, RPS6, APOBEC3F, GPR153, TMEM165, OTULIN, ZC3H18, SEL1L, CDC14B, C12orf42, SH3RF2, NUDT9, NUP153, DOCK3, RAP2B, NCOA2, PDP1, EZR, MAP4, ORMDL3, IL18R1, GLUL, VOPP1, ANKRD12, PREP, LUZP1, PPP3CC, STX12, ANXA4, CASZ1, NKTR, DGKD, ACTR2, GBP5, ESR2, EPB41L4A, FKBP11, TCP11L1, EOMES, RTF1, TMEM87A, SCRG1, CEP78, ADAM15, MTA2, OXSR1, COPZ2, ZNF142, SPIRE1, CHD3, FCRL6, ARHGEF10, CASC3, CMTM3, TMEM50A, TFEB, CLASRP, GK5, NBPF11, ATOSB, ANKMY2, LBR, PLEKHF1, CDK11B, PDLIM5, NCALD, TOX, CHN1, PTPN1, TESC, LRRK2, RHOQ, WDTC1, ADAM19, C14orf132, ARIH2, RAB9A, PNPLA6, YWHAH, HOXC4, FGD2, PXK, ALDH16A1, HOXB7, IL2RA, SLC37A1, CFLAR, TTYH2, PCGF6, TRPV2, CHN2, CCPG1, TSPAN17, GRIPAP1, GLS, NLRX1, RARG, XCL2, SEC22C, ZNF354A, MTF1, ERBB2, SRPK1, CERS5, NCLN, COX4I1, SLC25A5, HECTD3, SPG11, CAPRIN2, ST14, GOLGA5, OGDH, USP46, TCF25, B3GNT9, TMEM200A, A2M, LRRC40, HNRNPA1, UBAP2L, GPR174, PRSS23, VASH1, NCF4, RPS18, SLC2A8, TPP1, KIR3DL2, MT-ND5, TIGIT, BTF3, SLC75A1, GSAP, LANCL1, GCH1, DOCK2, TPRG1, CPD, IQCE, DCLRE1A, PRUNE2, DYSF, ITGAM, ROCK1, NPEPL1, GSTK1, PTCH1, MT-ATP6, FMNL1, MDFIC, CLEC11A, GIT2, TDRD3, RMND5A, RPS25, SPN, MT-ND6, CXCR2, PZP, APBB1IP, SLC9D1, MTMR14, GALM, ACOT9, EIF3K, SLC35F2, AGPAT4, GREB1, SRXN1, MCTP2, UBR4, CPEB4, YTHDF3, FRY, MOB2, KLRK1, BATF, FAM111A, DHRS7, H2AC8, PARP8, PCM1, CLSTN3, POFUT3, ABI3, GRK4, XPOT, PSMD9, C8G, SPPL2A, DHX38, CCNT2, PPP4R1, TXNDC11, NIPAL2, ZBED8L, PSAP, TXNDC15, TCIRG1, CD53, CCDC78, MEF2C, PYHIN1, CD101, PPM1M, MFSD1, ABHD17A, DYNC1LI1, SEMA4C, CEP192, MVD, WEE1, PRPF8, VASP, ZNF207, WNK1, ERN1, DAPK2, RPL18, CXCR1, PIK3C3, ACAP3, FNDC3B, MTMR2, MGME1, TFDP2, RAB27A, IGF2R, S100A2, GLIPR2, USP49, LATS2, HLA-DRA, HYCC2, SPRED1, RPL27, HIPK3, TNKS2, MYRFL, FADS1, TRIM8, CEP43, AGTPBP1, RBM33, TWF1, SLFN12, RRAS2, LRIG1, MIDN, RPL7, DTHD1, RNFT1, PTPRA, TMCO1, LRFN4, RAB11FIP5, CERS4, NABP2, TSC2, AP4B1, GNPTAB, SNRPD2, UCHL5, TMT1A, ZMYND10, ATG5, SHOC2, ZRSR2, GPBP1L1, SAMD3, RCBTB2, COPS6, PHYKPL, CDC27, XPC, TJAP1, OFD1, TRAF6, CCT8, MAEA, SMPD4, PYROXD1, RNF220, ABCA3, RPS17, ARAP1, AREL1, SCLY, ATL3, ZSCAN9, GPR15, SDHA, BIN2, CYB5R4, ARMC6, LGALS1, CYB561D2, SFT2D2, VANGL1, CFH, RIPK1, CNPPD1, PPM1L, NAGK, POFUT4, RPS14, DYNC1H1, PLEKHG1, ILK, ARHGAP35, SYBU, RPL30, PTPN22, GDPD5, DDX39B, WWTR1, SYNM, C3AR1, PLAA, LANCL3, KDM8, PDGFRB, ZNF678, PIK3CG, PHTF1, KLKB1, SLC4A2, CDK5RAP2, TARS1, PRPF6, TNFRSF4, MAST3, RANBP2, ADAT1, RPL23, BBC3, MSH5, STAT3, NDRG3, TACC1, KCTD17, RAB11FIP4, USPL1, PFDN4, SPIDR, XKR6, HSPA1A, CDADC1, TMEM259, SP140, ERI1, ZNF683, AFF4, ACSL4, HMGXB4, MT-ND2, COPB1, CCDC88B, FBXO6, SLC15A4, SAMD9, CLASP1, SRGAP2C, ABHD15, OTOA, BTN2A2, MAP3K14, NUCB1, GPAT3, LDAH, SPIN4, DMKN, UNG, VIL1, VPS16, CROT, ZNF699, IGFBP3, PODN, RPL32, ATP2B4, TRIM26, RSRP1, KIF21B, GGA3, REL, RDX, RHOC, THOC3, GALNT7, DYNC1LI2, PTGER2, DIAPH2, ARSB, RETSAT, DCAF7, ZFPM1, VCPIP1, NSD1, SIRT7, FCGR3B, CABYR, RAB37, RPL5, NUMB, TTC38, GUSB, GOLGA6L4, DTX2, B4GALT2, IKZF3, PPP1R14C, AATF, H2AC20, VTA1, EIF3E, ALG9, PERP, CAB39, CD70, MICAL2, EXOC2, SEC61A1, HLA-DQB2, THRAP3, ACAP1, CPOX, MRPS5, BFSP1, RPLP0, ARID3B, DUSP8, LAGE3, MCOLN2, CYB561, PRF1, OSTF1, DPF2, GNAI3, ZMIZ2, PTRHD1, KTN1, PTMA, SGK3, GBA2, LDLR, PRR5L, TMTC2, DGCR8, SLC30A1, SETD2, SRGAP2, TSEN15, TGFBR2, BCR, TAPBPL, CRIP1, S1PR5, MOB3A, AP1S3, ZDHHC13, FTL, CERK, ST6GALNAC3, DNAH11, PFDN5, GABARAPL1, FOXO4, DPP9, SH2B3, PATL2, ATP8B2, DDX49, SIPA1, HCLS1, EFHD2, C2orf81, ELMOD2, RNPEPL1, NSF, VAV3, PDIA3, RPS15, SAP30, IL2RG, STAT4, SMIM1, ARFGAP2, AGPAT2, TMEM175, APOBEC3C, BTN3A3, STX2, DENND4B, ZDHHC23, PRP4K, EDARADD, RNF14, BEND5, GBP3, VTI1B, PTPN18, COX15, SLC25A42, FERMT3, UQCRC1, SH3GL1, DCTN5, WDR37, PRR5, TBKBP1, RPL3, ARL6IP6, RXRA, ITGB1, TM9SF2, CIMAP1B, CWF19L1, BTN3A2, NDRG1, WDR11, GLIPR1, WNT10B, ACTN4, MUC12, TULP4, SPTLC1, CMIP, SEC63, ZNF827, STAU1, TPM4, DYNC1I2, MCM3AP, MYO18A, GXYLT1, NACC1, FHIP1B, TFE3, GREM2, PPP1R16B, TMBIM1, NEK7, SMAD3, FBXO30, HRH4, SF3B1, MAN2A2, MXRA7, JAK2, CCDC12, SAMD9L, PTPN11, ZNF460, LRRC1, DDB1, CAST, KEAP1, KMT2D, ENPP5, APOBEC3G, CSNK1G2, RPS24, RPL22, COG3, HOOK3, DNASE1L2, RPS3A, EHD4, MT-CYB, USP42, ZNF366, RNF168, SNRPE, ANKRD36C, SETDB2, ZFYVE28, TUBA1C, WDR26, ACSF3, TNFRSF1B, ITGB7, BHLHE40, TBCD, SLCO4C1, PTPRC, GYPC, JKAMP, NAA40, LSM2, FBXW4, REDIC1, AGAP2, WIPI1, NHSL2, RBBP6, PLEKHO2, VWDE, P4HB, CERS6, RALGAPB, PDLIM1, EBP, IDS, HLA-DQA1, IFFO2, ABHD17C, OSBPL11, ALOX5, GCLM, ELL, SP100, PRKCB, CD74, LGR6, UGP2, RAB8A, RPL24, MAN2B2, TGFBR1, RC3H1, RPL26, RHEBL1, PSMC3, CDYL2, FAU, PCCA, S100A4, KLRG1, RBM39, LCLAT1, PTPN4, PPP3CA, RPL10A, NCR3, MAP3K8, AKAP17A, EMP3, PARD3, ARSG, ZNF600, TRAPPC10, PFKL, RB1, FGR, GMEB1, ACTR1A, MAP4K5, NMUR1, GALNT10, SRPK2, APOBEC3D, SPAG9, ZFYVE26, PTGDR, ST6GAL1, MYO9B, OGFR, NFIL3, MON1B, MAST4, GPRIN3, TSPAN5, SPSB3, TM9SF3, CLIP1, RELL2, AP2B1, CR2, SZRD1, GNA11, SACM1L, SPTB, PROCA1, BCLAF1, BTK, MAN1A2, CXCR3, ANKRD18A, ID3, LRSAM1, TOX2, SDF4, IRF1, GAB2, PIEZO1, GOLGA4, UVRAG, FAM13A, ZBTB49, UBA52, DDHD1, OCA2, ZC3H13, NOC3L, HERPUD2, MATK, SELPLG, CAPZA1, FAM219B, WIPF1, RPL29, PLOD3, OPA1, CLIC1, BTBD10, KLF11, PCBD1, VPS13A, IL5RA, ELL2, SMN2, EFTUD2, ZNRF2, DENND1B, MT-ATP8, HIVEP3, MPST, INTU, UNC13D, LAIR2, ATG4D, LPP, TRIM3, AGAP1, ATP6V1G1, PABPC1, ZNF684, NREP, UBA6, LIMA1, KCTD7, SPTY2D1, APRT, KIF1B, MAPDA, VPS13C, PLEKHA5, CHTF18, RABGGTB, SANBR, NUAK1, SLFN12L, NRBP1, IFFO1, ANO6, RAB11FIP1, PRKCQ, SH3RF3, GPR107, API5, RPS7, SEC31A, TBC1D1, HNRNPLL, ADGRE5, AUP1, CDK2AP2, SLAMF7, STMN1, TSC22D1, NRDC, CLCF1, PTPRE, F2R, SAP30BP, SOX13, NDFIP1, SYNE2, VMP1, UNC93B1, RPL18A, STING1, CDKN2A, LILRB1, MCU, TMX3, CLSTN1, CTBP2, MVB12B, PILRB, RPS8, SLC25A29, RPLP2, MTCH1, PI16, RPL34, MBOAT1, CD2BP2, INTS7, NSUN2, BMPR1A, BORCS5, KDM6B, PLCG2, ZC3H10, PRDM1, PITPNM2, LTB4R, RAB11FIP3, GLB1L2, FOXP4, ABHD2, FBXL6, UTRN, CIITA, CNOT3, R3HCC1L, GNL3L, SUPT6H, ADCY9, ZDHHC6, YARS1, MAP4K1, CHD8, FGL2, MAGED2, POFUT2, LRRFIP2, RDM1, KALRN, ISM1, IFNG, DNAJB14, DCAF5, PPP1R9B, VAV1, EXOG, TBC1D8B, TRMT11, CACHD1, MXD4, CLIC5, STEAP1B, ASCL2, ERLEC1, RNF135, GPR132, CHST11, NBPF10, IFIH1, DNAJC13, PTBP3, FKBP15, HSPA5, GAS7, KLF6, NADK, SLC2A13, CHST10, CNOT7, H3-3A, SMDT1, TRIM46, CEP89, RPS27A, CRIM1, CCL4, CTNNA1, WDR81, TBC1D22A, MTG1, CAPNS1, TANK, BAZ1B, ADAP1, TSPAN32, ELF4, NCOR1, ABCC4, PMCH, ARHGAP8, INPP5D, ATXN7, ZNF335, WDR35, ZDHHC24, ARHGEF10L, RASGEF1A, PKD2, RHBDF2, IKBKB, ADRB2, NCR1, AGO4, ACIN1, TANGO2, NDUFAF6, C4orf50, NBPF12, ITSN2, NLRC5, TTC1, GPR141, ZNF83, ZFC3H1, ARHGEF3, CYB5R3, REXO1, NDEL1, FGFR1, OTUD5, CD82, USP24, COLGALT2, KIF21A, DNAI3, IKBIP, TMEM86B, RIPK3, HMBOX1, TM4SF19, SESN2, SPATA20, SPATS2L, QSOX1, IQSEC1, KRT10, FIG4, MAN1A1, RGS3, TET2, ADD1, OSBPL5, SH2D2A, ENPP4, DAPK3, CD8A, CASP8AP2, LPCAT4, RPL14, CCDC134, SNX14, BSG, FHIP2A, C2CD3, ABCC10, ANXA6, UBR2, RHOT2, ST8SIA6, IFNLR1, BIRC3, NARF, TMEM131, ANXA5, RAB35, IL24, NCSTN, GTF2A1, GZMB, ITPK1, MTFR1, RPL37A, SYNE3, RIN3, PGBD2, TMEM185A, CHPF2, NPIPB4, UHRF2, NAPB, ZW10, FAR2, EIF4G1, BZW2, KCNAB2, TDRD7, PHF21A, PPP6R1, SLF1, RRM2, RPL10, SEC24A, NAA35, AIM2, ITGA5, CMTM1, RASSF4, DISC1, TRANK1, ARHGEF9, CIMAP2, PIP4K2A, RPRM, C21orf91, DYNC2H1, PLEKHH2, UBN1, MT-CO1, SFSWAP, MAP2K3, SETD4, TRAPPC6B, DNAJC1, FHAD1, RPL39, TRIM38, CEP350, RPS10, RPS13, FASLG, CDC73, PHF2, ELOVL1, SNX25, HYOU1, ARHGAP30, SKAP2, NHLRC2, GSN, GNA15, BMAL1, CREB3L2, SLC14A1, MT-CO2, TGFBR3, PPP2R5C, SYNE1, PHLPP2, ABCA5, CD84, KLRD1, TELO2, SLC1A7, RPL35A, ADM5, SSX2IP, ICA1L, MAST2, TGFBI, DNAJB11, CPEB2, TMEM140, KCP, CACNA2D2, ZBTB7A, PRPF3, TMEM178B, BRD9, GNB1, SH3BP5, HOXB4, SLA, TMCO4, KATNAL1, NISCH, SLAMF1, NMB, MMP23B, MIER3, PMF1, ASCC3, RAB27B, NPDC1, ZFYVE16, ANKRD13D, GPR108, SGSM1, TTC28, RNF149, SIGLEC9, C1orf21, FEM1C, INO80, EPS15, BIRC6, ARHGAP25, IL15, TAB3, U2AF2, SCCPDH, PCNT, ZDHHC14, FEZ2, SLC25A20, GOLGA8B, SBNO2, SORCS2, NFE2, EIF4G3, FAM171B, EYA3, LRRN3, CLTC, UPF2, GGA2, UGT8, C6orf89, IFNL1, ATP6AP1, RPP21, DAZAP1, ST13, ICE1, LY75, CAMK2N2, TAOK3, HTT, ATG2A, MTRR, SAE1, LYN, RAB39A, GPAT4, ITPRIPL1, DYNLT2B, EHBP1L1, SLC39A7, SAFB2, CCDC13, NTNG2, PDE7B, RPS23, HLA-C, MIS18BP1, ITGA2B, MT-ND4, BROX, KIN, SMAD7, NBPF14, RPL36AL, CD226, ZNF808, PTMS, TK2, LPIN1, LCP1, GOLM1, GGA1, TVP23B, PAFAH1B1, VPS33B, OSBPL2, SNTB2, SMC3, CACNB1, UBXN2A, RPL15, IL2RB, RIF1, OSBP, RALGDS, RALBP1, ENO2, ARHGAP18, RNPS1, RER1, FERRY3, TRAK1, UCK2, LCOR, EXD3, DOK2, ARRB2, CCNI, H1-2, CALHM2, EXOC5, SERTAD2, ATRX, CES1, AKT1, HEBP1, NADSYN1, PMS1, TNS3, MECP2, MRPS31, BLTP2, RPS3, TEP1, GPR65, SPOPL, MLKL, CARD19, FBXW2, MYO3B, PAXBP1, CLEC2D, IRF3, DENND3, HMGN2, ITGA4, SOS1, LRRFIP1, ZNF821, APOL3, KLRF1, CCDC93, OSBPL3, KRI1, TMEM214, CD160, FBXL8, DUSP22, CSNK2A2, LAMP2, DDB2, TRAPPC2, NACC2, PALLD, ABI1, SMARCA5, HERPUD1, CD2, SKIC2, NPC1, TBX21, PLEKHA7, FHIP2B, USP39, ZNF611, GFPT1, TSC1, ADAM9, CDK19, FCHO2, RABEP2, CLCN7, ATP1A3, PCK2, IFTAP, CPNE8, RBM5, B3GAT1, LRFN2, HGS, C19orf53, CMKLR1, RILPL2, SCD5, ANKRD33B, PCDHGA12, CASP1, AP2A1, RPS9, CST7, ATG16L1, CORO1C, SFMBT1, NR3C1, ST7, SIN3B, SNX10, TLR3, CD46, ITGAV, PAK3, TP53I13, RALGPS1, NDUFS1, DEF8, PLD2, PLEKHG3, SLC4A4, GBF1, MMAA, PRNP, ARHGEF12, MEGF9, OOEP, PTPRM, SRPRA, FCHSD1, OTUB1, PPP4R3B, PANK4, SPRED2, ZDHHC21, RPL12, MCOLN3, GNGT2, MZT2B, LMNB2, RPRD1B, TNF, EEF1D, HDAC6, SATB2, RNF213, ST8SIA1, EGLN3, NFATC3, ANXA1, PI4K2A, KIF3B, HAUS2, MBP, PRKAA1, WDR41, TOMM7, N4BP2L2, ZBTB37, NOD1, RPS4X, GDI1, LRRC75A, ARHGAP5, CADM1, NPM1, RPL35, PPP2R3C, POLG, ATP2B1, SNRNP200, SPTLC2, STXBP2, DHX16, PRDM10, FUS, RNF40, FBXO10, ARHGAP27, HS1BP3, EAF1, UNC45A, CPEB3, DCUN1D5, FAM199X, FYCO1, CCDC47, H1-4, SRSF2, GIMAP1, LZTR1, NABP1, ETV3, FOXO3, GRN, ARGLU1, OSBPL7, TRIM11, PARP14, RAB30, GSK3B, TMF1, GALNT3, MED27, KIAA0232, VPS33A, LATS1, TMEM167B, FCGR3A, TBC1D2, SLC38A5, CDC42EP3, IBTK, TMED9, NBEAL2, SPTBN5, PNKP, CTSS, DLG5, TRIP4, BTN2A1, RIOK3, ADGRG5, MAPK1, ST6GALNAC6, PPP3CB, UIMC1, IQGAP1, ERCC5, ZNF365, FCGR2A, BIVM, HSF4, ZNF446, SBK1, MYH9, NSUN3, IRF5, SPAST, KDM4A, RPL28, CABIN1, TAGLN2, DMWD, HACD4, ZNF267, UEVLD, ADIPOR2, TAF1B, WSB1, AFF3, TFIP11, XIAP, NCOR2, HEXA, DOCK8, EEF1G, LPGAT1, MYBL1, C19orf12, MAN1B1, DEK, TNFRSF18, CCDC88C, WNT10A, CTBP1, CUL4A, SIGLEC10, EED, GSE1, KDM2B, APMAP, SSBP3, UBE2E2, LPCAT1, TSG101, CSNK1D, ATP6V1H, LAG3, LRRCC1, SKIC3, XPNPEP1, RHBDD2, RPS16, CDHR1, HIP1, HLA-DRB1, SLC39A9, TBCB, TK1, AGFG2, CCNL1, CEP164, RPL9, CD58, ZNF721, MBNL3, FLNB, PSD4, ETV6, TCOF1, SNRPN, FGFBP2, RNF115, ELP3, RAP1GAP2, CEACAM4, TMEM181, VAMP4, ZNF77, FZD2, SSBP4, GPR52, PRKCE, GOLM2, GYG1, APOBR, PIKFYVE, AP1G2, LRRC45, CTSH, RPS11, MYO6, LSM5, PICALM, RAD54L2, CAPN12, NIPA1, UXT, GAK, SLC27A5, CCR4, TIMM8A, CDK11A, RORA, RNF166, D2HGDH, SUPT7L, CHML, PXN, MTMR12, AGPAT3, ZMYND11, TBC1D5, EIF3F, SACS, TVP23C, RPLP1, PSMB5, IMPA1, AP1B1, PPP5C, NCAM1, BCL2L1, TRIM9, PSMC4, IFI16, BRWD3, SARNP, SLC17A5, SPAG1, MARCKSL1, APOL1, SQSTM1, HNRNPU, METTL8, PTPN2, CACNB3, ADGRG1, CX3CR1, GCN1, HNRNPUL2, YWHAQ, VPS4B, TNK2, PIWIL4, CD63, BCL7A, BTBD3, NKG7, KIAA0040, PMS2, RLN2, FRMD8, NOD2, AUTS2, LMO4, SLC36A1, BTF3L4, GNLY, RPS15A, CLEC17A, EPHX4, RPL23A, LGALS8, RGS9, CHSY1, MIPOL1, RPS12, SIRT2, RSU1, SLC16A6, ADAMTS4, EP300, CKAP5, PRPF40A, ST3GAL4, ANXA2, RABGGTA, CYTH4, LLGL2, KANSL3, QTMAN, STOM, PHLDA1, PARP4, BMP1, ARAP2, SPATA13, CTSA, MTCH2, ELK3, PTTG1, GNG2, KIF13B, GNAO1, PPP2R5A, CAPN1, PPP2R5B, ACSF2, SLC39A8, IL32, CNR1, SLC51A, TPST2, BLVRA, ITGB2, RTN1, NAA50, ZNFX1, ERP44, SLC25A24, TSHZ3, CYRIA, PLLP, CIDEB, HS6ST1, GDAP2, HLA-DPA1, NINJ2, TOP6BL, RNF19A, ZZEF1, PARP15, CPAP, COL6A2, DACH1, GNAI1, ESCO1, MICU2, PIAS4, PSD2, SERPINI1, GPR68, MUC1, SRGN, MEF2D, CYFIP1, CCR6, TP53BP2, MCM5, ATG16L2, CPT1A, PSTPIP1, APOL6, BTAF1, SPECC1, PARVB, FSD1L, KLF10, NHERF1, COMMD6, SNRNP70, ANKLE2, ARFGAP3, RECQL4, AEBP2, CDCA7L, ATP2A3, CCDC92, RPL4, CHD4, RAP1GDS1, PYROXD2, SATB1, ZBTB1, GALC, SNRPA, RNF34, SASH3, SNX24, DNAI7, RASSF1, SKP1, GSR, TMEM43, SUPT5H, CCNL2, TMEM64, TBC1D24, SCRIB, NUP210L, UQCRB, LAX1, SLC38A12, UAP1, TTC33, SLC20A1, TSLIG1, SPON2, CD300A, TFRC, VPS9D1, TTL, GTF3C1, DYRK1B, GAPDH, SLC2A1, RNF19B, OS9, SART3, ALG12, TFR2, PCBP4, CAPN10, RPL36, RAPGEF1, TIMM13, CASP4, ACE, FAM228B, NIPA2, NFATC2, CERCAM, AAGAB, ATF6B, FRMD4B, ARHGEF28, INTS1, FAR1, TUBGCP2, IDH2, CTSW, KSR1, RECQL, RPL31, STX7, SH3KBP1, LSS, TPM1, DHX30, ST8SIA4, CDC16, GABPB1, ULK1, SLFN13, NUGGC, TMEM244, TRAF1, NF1, TMX4, CYRIB, UPF3A, STARD3NL, PTPRJ, BRD2, STK40, PDZD4, CCDC186, HSP90B1, SPTAN1, ZSWIM8, DDX23, SLC10A7, CREBZF, FRMPD3, IL7, SLCO3A1, TRNAU1AP, HUWE1, SH3GLB1, USP28, SREBF2, RABGAP1L, PGGT1B, GLCCI1, MICAL3, ZNF276, C12orf75, PPP1R12C, FCRL3, FCRLB, ZC3H12D, SRRM2, HM13, ARHGDIA, TMEM62, TTC13, VCP, NNT, RPS19, GOLGA3, SYNGR2, FAM131B, AK1, GAB3, SLC71A1, TNRC18, PSMB9, DNAI2, RNF25, GOLIM4, PBRM1, CELA1, XKRX, APOBEC3H, FAM53B, TIMM23, PTK2B, OPTN, LASP1, ZNF215, MR1, PLEK, ZCCHC8, SMKR1, AFAP1, LPXN, RAB10, FAM193B, SLC27A3, GFOD1, SH3BGRL3, LMF1, NOTCH2, TRIM52, SF3B6, LMF2, IKBKG, PDGFB, NOMO1, GML, PHLDB2, RPL27A, STK10, ERAP1, RAB22A, TADA3, CALR, CAPN15, FMR1, ABCB8, BAZ1A, SZT2, PTGDR2, SARM1, FOXN2, UBXN4, STK39, PIGB, CDV3, PHLDA3, NCOA6, CHPT1, ICAM1, AP3B1, GOSR2, HNRNPL, CPSF3, SNX5, EVA1C, CRAMP1, PRDM2, SH3BP2, RPL19, NPRL2, RPL7A, RPS2, GOLGA2, POLR2B, WDFY1, ATP1B3, TNIP3, SHKBP1, ENDOD1, SEC24D, DDX52, SLTM, ATXN1, ISL2, MCF2L2, FXR2, CYP4V2, HLA-DMA, WDR44, STK16, ZBP1, CNNM4, RPS5, TOPBP1, DYNLT1, TOMM20, KIR3DL1, YPEL1, FAM13B, AHNAK, TBK1, ITGAX, GOLGB1, SH3BP1, BCORL1, KAT2B, RDH10, GIPR, BAZ2B, BRD1, ABCA2, SCAMP2, JAKMIP1, WRAP73, CEP250, KLHL42, DGKZ, KRCC1, LRRC49, NEK11, NETO2, SYNGR1, SMAD5, UGGT1, CC2D1A, CHST12, PARD6G, SLAMF8, NCAPH, LAMP1, LYAR, MYSM1, MPRIP, ACBD5, USF2, AKAP9, EXOSC10, RPL13A, CCL5, RAP1A, YEATS2, OGFRL1, RAB6A, ASXL2, PLEKHM1, ARHGEF1, RPL11, FAM169A, TPT1, SRSF4, ANKMY1, RUNX3, MTSS1, GPS2, TNFSF9, GCLC, LIMK1, SUSD1, MARK3, METRNL, APOL2, MMP28, PLEKHA2, FTSJ1, SERPINE2, LSP1, COMMD4, EIF3L, DDX17, ZBTB44, IRAK1, ZFYVE1, LRP8, AKNA, DPY19L1, SURF4, MBNL2, HGF, CTDSP1, TBC1D25, BAZ2A, MAP3K4, ATL1, DERL1, C19orf25, TNFSF14, PROK2, GCNT1, DUSP5, FAM117B, PHB2, MEI1, HLA-DPB1, VIT, NUP214, FHOD1, KDM5A, VPS41, PRDM8, MBD2, PARPBP, SEMA5A, UBN2, XPNPEP2, MSANTD4, PIAS3, MYO5A, EPG5, MUS81, TLR4, GMFG, INPPL1, ADCY7, ATP8B3, CDCP1, FLI1, MICAL1, ADAM22, NCOA7, RBBP4, CCR5, LMBRD1, ELMO2, SP4, ABLIM1, TNIP1, CTIF, PHKG2, SYTL1, RPL41, CTSC, VCL, MAP3K7CL, RHOU, TGOLN2, CLDND2, CCDC30, TGFB1, SPTSSB, MAN2B1, ZBTB38, SOX4, PRR14, B3GNT2, POC1B, FBXW5, MYO1F, C1RL, GNA13, SCAMP4, NSMAF, DLGAP1, IL12RB1, SUSD6, ATG4B, MSN, CD33, PRRC2C, PLXNA3, ARHGAP10, SBF1, KLRC4, ACSS1, PANK2, TSEN54, RUBCN, CSK, TMCC3, SEC24C, TMEM63C, G6PD, ANKRD11, RASAL3, EIF2S3, ARHGAP11B, CARS1, EMB, FBXW7, ENC1, RBFOX2, TRERF1, EOGT, LTBP4, RAP2A, CHMP7, KIFC3, COX7C, TIAL1, CLEC2B, ZAP70, GZMH, POLK, CTSG, JAZF1, ARHGAP26, HELZ, MAP3K10, GATAD2A, DNAJB12, VPS26B, CALM3, HCST, JAKMIP2, PDGFD, HPS3, STAT6, RRBP1, SEMA4B, PANK3, RBM6, KIAA1671, NLRC3, TRAF5, TRIM37, NACA, GPN2, FOXD1, PTPN7, ITPR3, GNPAT, SPI1, STK11, BLTP1, ELOVL5, TCHP, ARSD, LRCH3, GZMK, ZDHHC18, POMT1, SMG1
Column: 41514_2024_185_MOESM15_ESM.xlsx-CD4_Tn-name

Genes (5): SPEF2, GPHN, APBA2, CD101, SLC25A29
Column: 41514_2024_185_MOESM15_ESM.xlsx-CD8_Tem-name

Genes (126): PTPMT1, RPS10, TCHP, ANGPT2, NGRN, NME1, MGAT2, SMARCD2, FBXL2, EIF4A1, DAZAP2, RHOH, ARGLU1, AFG2A, GABARAP, SUPT3H, DNAI4, MAF1, CDKN2A, BTBD7, TTLL5, PRMT6, SDHD, LMNA, NSFL1C, MRPL11, BBLN, SRPRB, VPS25, NAP1L5, SPTSSA, CSDE1, NSRP1, JTB, SSR1, SMIM19, SRSF12, TOMM22, MTMR7, ZNF605, ANKMY1, STARD7, FKBP1A, SRBD1, TPBG, DOCK9, MRPL20, SGCE, PPP1R14B, C11orf65, ATP6V0C, CYCS, ITK, CYB561D1, POMZP3, SOD1, ATP6V1E2, ADISSP, PHB2, NDUFAB1, BCL11B, PRDX3, SMIM15, ZNF831, TIMM13, MT-ND5, AKR1B1, LEO1, ITGB8, CYP3A5, HNRNPF, RAN, EID1, SKAP1, GTF3A, SEPHS2, EMC6, SLFN12L, ZCWPW1, APPL2, MICAL1, TNIK, CARD11, RASGRP1, STX2, ARID5B, PLPP1, IKZF3, PUS10, YTHDF3, TRIM13, MT-ND4L, ASTE1, PRKCQ, MLF2, TVP23B, SYNE2, TMEM203, RHD, F2RL2, PFDN4, DCK, LRRC8B, AGO2, ETS1, SAP18, TMEM109, GPR174, LCK, NKTR, CERS5, ANKUB1, EIF3F, PF4V1, ZNF565, PIGB, GFM1, APEX1, RELL2, MTERF1, RORA, ATP8B1, AP2M1, GADD45B, PTRHD1, CCDC85C
Column: 41514_2024_185_MOESM15_ESM.xlsx-Mono_classical-name

Genes (15): KLHL4, SIT1, CDHR3, DENND3, SLC25A29, DISC1, ATL1, H2AJ, DAPK2, RASSF2, GRIK4, TRAT1, CD101, MND1, EFHC2
Column: 41514_2024_185_MOESM15_ESM.xlsx-NK_CD56-low-name

Genes (36): RPL18A, RPS13, RPS18, RPL30, RPS9, RPS2, RPL27A, RPLP2, RPL34, RPS15, RPS10, RPS19, RPL19, RPS14, RPL32, SLC25A29, RPS15A, RPS25, RPS12, RPS20, RPL18, PELI2, PFKP, RPL28, NIN, LTB, RPL9, RPS3A, RPL35, HNRNPH1, CD74, RPS23, RPL41, RPL13, KIR3DL2, GCSAM
Column: 41514_2024_185_MOESM15_ESM.xlsx-NKT-name

Genes (152): AP5Z1, RPL13, AHNAK, WNK1, NSMAF, OTULIN, CCL5, PTPN4, EPS15, CTSS, ATP8B2, MT-ATP6, G3BP2, RILPL2, YIPF4, NKG7, GART, RAB8B, ZMYM2, RBM39, RPS2, RAB5A, RPL3, SCFD1, ERAP1, RPL9, SP140L, FLNA, EMB, PARP4, ZNF551, NCK1, HLA-DPA1, RNF213, CTHRC1, BAX, MT-CO1, RPS13, MECP2, ATOSA, TNKS2, PIK3R5, NLRX1, MAN1A2, ELF1, CDC42SE2, TRAF5, ELK3, ATP6V1B2, VCPIP1, PRPF40A, CASP8, SCN8A, RPS6, PARP8, STAM, HARS2, RALGDS, CD70, LMF2, RPS23, CD74, RPS20, PICALM, GPS2, RNF40, RPL31, RPL18, GSR, SUPT5H, CAPZA1, KPNA4, RPS10, RPL32, MYO1F, CUBN, ZCCHC4, RPS15, PPAT, RPS24, RPLP2, MXD4, VCF2, METTL6, UTRN, DOCK2, FBXW5, RPS14, TOP3B, TRIM25, KIF5B, RMND1, TACC1, ARGLU1, KLHL2, RABGAP1, RPS4X, RPS27A, RPL35, CHUK, SLC30A5, TMEM87B, TLN1, RPS9, OTUD5, SLFN12L, KAT2B, RPS3A, ATP2B1, TRAF3, CDC40, FBXO21, ARL15, MVK, AKAP13, EMP3, FNBP1, TRIM38, AP3B1, IQGAP1, F5, RPS12, COPS6, TSHR, EIF3A, NR2C1, IFT25, SSR2, SMC6, GIPC1, CMPK1, GLIPR1, MNAT1, MT-ND4, FRYL, SRRM2, GLS, EGLN1, TRIP12, SMIM13, PIP4K2A, AUP1, SLC9A9, SYNE2, NUDT9, FAM111A, TMCO1, SRGAP2B, GNA13, HDAC6, MT-CO2, RPS11
Column: 41514_2024_185_MOESM15_ESM.xlsx-Treg-name

Genes (9): CBLL1, CD70, CR1, IL18BP, PDE9A, AKAP12, IFI27, MEOX1, GIPC1
Column: 41514_2024_185_MOESM16_ESM.xlsx-CD4_Tem-name

Paper: PMC11606963 (part 26 of 27)
